Paper: PMC8289615
Gene lists read by software from the paper's tables and supplementary files (Rummagene). Names were converted to human gene symbols, whatever the organism studied; row order is not kept.

Column: CIN2021-9922192.nxml--Function
Caption: proved to be statistically superior. The results of the experiments are shown in Tables **6**  The statistical results of Wilcoxon's rank-sum test (F1–F13)F150100F2F3F4F5F6F7F8F9F10F11F12F13+/ = /−
Genes (10): F3 F9 F10 F8 F12 F2 F5 F11 ATP5PF F7
